Paper: PMC11304550
Source: Rummagene, which extracts columns of genes from supplementary tables. Genes are given as human symbols even where the study used another organism, and not in the table's order.

Column: NIHMS2008921-supplement-Supplemental-2.pdf-7-hg38
Genes (5): GAPDH, PROM1, SMAD1, SNAI2, SOX4
